Paper: PMC10932267
Source: Rummagene, which extracts columns of genes from supplementary tables. Genes are given as human symbols even where the study used another organism, and not in the table's order.

Column: ijms-25-02833.nxml-Table_2-Gene_Sus_Scrofa_Domesticus
Genes (5): GAPDH, NFKB1, NFKBIA, RELA, SLC39A9
